Paper: PMC10722228
Source: Rummagene, which extracts columns of genes from supplementary tables. Genes are given as human symbols even where the study used another organism, and not in the table's order.

Column: Table_1.XLS-TMP269-vs-DMSO-diff-pval-0_05-F-gene_id
Caption: samples by differential treatment (Figure 3C). A list of the DEGs is presented in **Supplementary Table S1**  Click here for additional data file
Genes (328): MPZL3 IFI44 IFNB1 RRH TBC1D3H CFAP53 CLDN9 LOC105371932 SLC67A1 ICAM1 SLC7A7 COL1A2 NEURL1B ARID5B FBXO43 PDE7B ZNF528 H2AC6 EFNA3 WNT7B C1QTNF12 GNRH2 NRTN INKA1 CCDC177 CHST4 MEIOSIN TNF FILIP1 RIGI ZNF502 AARD CFAP184 COL9A1 ZNF416 COX6B2 KLHDC7B ZNF572 NUPR1 A2M FAM78A FLACC1 RSAD2 SMAD1 S100P GRHL3 FANCF LRRTM2 FAM228A LOC105369669 PAX7 TPRG1 EGR3 ABCD2 LRRC70 NTMT2 TMEM121 ZNF285 ZNF229 GPR179 SP110 ZNF75A ZNF425 SNN RELB PMFBP1 PLA2G4C HPCA DNAJB1 SIDT1 KRCC1 BCO1 PRR22 ZNF112 SQLE CUZD1 ZNF582 KIAA1614 IL20RB HSPA2 VSTM2B FSIP1 TRIM73 H1-0 ISLR2 DHX58 NPFFR2 RNASE4 RGPD3 FIBIN TLCD3B SLC10A4 IDI1 TOE1 CNTD1 INSIG1 TAMM41 INHBA LENG9 CIMAP3 COL6A3 ZNF329 DCAF4L1 ZNF485 FAM43B PLPPR4 UNC13A FIGNL2 CXCL2 ZNF501 LDLR AMDHD1 NIM1K SLC22A1 ST6GALNAC2 EGR1 CXCL1 CALCRL CD24 NLRP14 FREM1 FGF19 ZNF597 POPDC2 IL1R2 CREB3L1 EPC2 ZNF233 PPAN CXCL8 AKR1C1 ZNF418 H2AC17 LIPG LCA5L AKNA PRSS8 NOTCH3 NXPH3 TCP11 SGK2 S1PR5 ZNF256 ZNF114 EFNA4 SSMEM1 PHYHIPL WDR93 LIAT1 TRPM4 CLIC2 KCNJ4 GSDMB UBL4B IL32 GAL3ST1 ACE2 ETV7 NGFR CXCL11 ADRB1 CDKN1C CCL20 ZNF813 DOK3 MAP6 ZFP37 SLC2A4 ZNF530 KRTAP19-1 ST14 FAM86B2 EGFL6 NBL1 RASGRP3 ZNF547 FILIP1L RIMS3 RIMBP3 SMIM11 TLR1 CYP4X1 ANGPT1 TYMP RTL9 ZNF829 CXCL10 IFI27L2 MMP23B RUNX1T1 BMPER CCL5 LOC102724200 HSPA1A FAM13B PAK5 DYNLT2 TCEAL7 SH2D5 ZFX EHF ZNF608 ZNF221 IFIT2 ZC2HC1C FNTB NUTM2B FAM131C DNAH3 INSC ACY1 CLDND2 KCNE2 TMEM158 ZIK1 GSPT2 FAM156A TIPE1 LRTM3 PALMD FAM194C NTNG2 GMNC MYOD1 ACKR2 TPPP HCRTR1 TREX2 LCN12 RASD2 LTA ZC3H12C SDC1 ANKRD37 CA3 CXCL3 DMGDH NCOA5 FAM90A1 AMER2 TMEM217 COL6A5 TNFRSF9 IRF1 SRSF6 TCIM DHH FASN GFRA3 SPSB2 HSPA1B DNAAF8 NFKB1 PTAFR MSMO1 CLDN4 BIRC3 SIK1 ANG CABP7 SHISA2 FAM186B MST1 SERPINA3 ZNF506 KIF25 CXCL5 LANCL3 ZNF365 CPO FOXP3 ZNF772 TLR6 AMPD3 ZNF773 SCG3 ZNF550 ZNF583 TBC1D3L ZMAT1 CCL2 GATM ZNF549 IFIH1 CNFN MVP ZNF551 TRIM67 RASSF9 GPR156 SERPINB8 FAM161B LRRC37A IPCEF1 CAPN5 TYW1B SLC15A1 TNFAIP3 PIP5KL1 CORIN RPS4Y1 C11orf52 PDE4B ARHGAP9 UBD METRNL LIPH SELE TREX1 CD302 VCAM1 FLRT1 GRIK5 HMOX1 ITIH6 ATP6V0D2 JAKMIP3 PTGS2 LRRC37A2 ICAM2 HMGCS1 AKR1C3 HSPA8 CPA1 MAP1LC3C FBXL7 RTN4R PRR16
